Paper: PMC11659148
Source: Rummagene, which extracts columns of genes from supplementary tables. Genes are given as human symbols even where the study used another organism, and not in the table's order.

Column: fimmu-15-1507193.nxml-Table_2-Gene_symbol
Genes (21): HLA-DQA2, CCL20, FOXM1, CXCL1, HLA-DQB2, HLA-G, POU2AF1, CX3CR1, TNFRSF18, CXCL13, ARG1, MELK, TOP2A, CCNB2, NCAM1, CDKN2A, MKI67, CXCR3, KRT7, IL18, CDK1
